Paper: PMC13483078
Gene lists read by software from the paper's tables and supplementary files (Rummagene). Names were converted to human gene symbols, whatever the organism studied; row order is not kept.

Column: RA-OLF-D6RA03780A-s001.pdf-0-Target; RA-016-D6RA03780A-s001.pdf-0-Target
Genes (42): ACHE, ADRB2, AKR1B1, AKT1, AR, BAX, BCL2, BCL2L1, CASP9, CCND1, CD40LG, CDKN1A, DPP4, EGF, EGFR, EIF6, F7, FOS, GABRA1, HSP90AA1, IL10, IL6, JUN, KCNH2, MAOB, MAPK1, MMP2, MMP3, MMP9, NCOA2, PLAU, PPARG, PRSS1, PTGS1, PTGS2, RB1, RELA, RXRA, SCN5A, SERPIND1, TOP2B, VEGFA

Column: RA-OLF-D6RA03780A-s001.pdf-1-HMOX1; RA-016-D6RA03780A-s001.pdf-1-HMOX1
Genes (13): CAV1, CCL2, CYP1A1, CYP1A2, CYP3A4, F3, GJA1, ICAM1, IL1B, MYC, PTGER3, SELE, VCAM1

Column: RA-OLF-D6RA03780A-s001.pdf-3-IGF2; RA-016-D6RA03780A-s001.pdf-3-IGF2
Genes (40): ADRA2A, ADRA2B, ADRA2C, ANXA1, AR, CALY, DIO1, DRD1, DRD2, DRD3, DRD4, DRD5, ERBB3, ESR1, F12, GSTM1, GSTM2, HK2, HTR1A, HTR1B, HTR1D, HTR2A, HTR2B, HTR2C, IRF1, NCOA2, NKX3-1, NPEPPS, NR3C1, NR3C2, PCOLCE, PGR, PON1, PTGER1, PTGER2, PTGER3, PTGER4, PTGS1, RASA1, SRD5A1

Column: RA-OLF-D6RA03780A-s001.pdf-4-ADRA1D; RA-OLF-D6RA03780A-s001.pdf-14-ADRA1D; RA-OLF-D6RA03780A-s001.pdf-22-ADRA1D; RA-OLF-D6RA03780A-s001.pdf-30-ADRA1D; RA-016-D6RA03780A-s001.pdf-4-ADRA1D; and 3 more
Genes (7): ADRA1B, ADRB2, CHRM2, CHRNA2, GABRA1, OPRM1, SLC6A4

Column: RA-OLF-D6RA03780A-s001.pdf-5-FGF23; RA-016-D6RA03780A-s001.pdf-5-FGF23
Genes (43): ACHE, ADRA1B, AHSA1, AKR1C3, AKT1, AR, BAX, BCL2, CALM2, CD40LG, CHRM1, CHRM2, CYP27A1, CYP27B1, CYP2R1, DPP4, F7, GABRA1, GC, GFI1, HSP90AA1, IKBKB, JUN, KANK2, KL, LANCL2, MED1, NCOA2, NFKB1, NOS2, NR1H4, PGR, PPARG, PRSS1, PTGS1, PTGS2, RELA, S100G, SERPIND1, SLC6A2, SNAI1, TOP2B, TRIM24

Column: RA-OLF-D6RA03780A-s001.pdf-6-CASP3; RA-016-D6RA03780A-s001.pdf-6-CASP3
Genes (43): AHR, AKR1C3, ALOX5, AR, CDK1, CDK2, CHEK1, CRYZ, CYP1A1, CYP1A2, CYP1B1, CYP3A4, DIO1, DPP4, ESR2, GSTM1, GSTM2, GSTP1, HAS2, HMOX1, HSD17B1, HSP90AA1, ICAM1, INSR, MAPK8, MMP1, NOS2, NQO1, NR1I2, NR1I3, PGR, PRSS1, PSMD3, PTGS1, PTGS2, SCN5A, SELE, SLC2A4, SLPI, STAT1, VCAM1, VKORC1, XDH

Column: RA-OLF-D6RA03780A-s001.pdf-7-NCOA2; RA-016-D6RA03780A-s001.pdf-7-NCOA2
Genes (35): ADH1B, ADH1C, ADRA1B, AKR1B1, AR, CALM2, CCNA2, CDK2, CHEK1, CHRM1, CHRM2, CHRM3, DPP4, ESR1, ESR2, GABRA1, GRIA2, GSK3B, HSP90AA1, LYZ, MAPK14, NCOA1, NCOA2, NOS2, PDE3A, PGR, PPARD, PPARG, PRSS1, PTGS1, PTGS2, PYGM, RXRA, SCN5A, SLC6A2

Column: RA-OLF-D6RA03780A-s001.pdf-8-F7; RA-016-D6RA03780A-s001.pdf-8-F7
Genes (32): ACHE, ADRA1B, ADRA1D, ADRA2C, ADRB1, ADRB2, AR, CALM2, CHRM1, CHRM3, DRD1, ESR1, GABRA1, GRIA2, HTR3A, KCNH2, MAOB, NCF1, NCOA2, NOS2, OLR1, OPRM1, PDE3A, PPARG, PRSS1, PTGS1, PTGS2, RELA, RXRA, SCN5A, SERPIND1, XDH

Column: RA-OLF-D6RA03780A-s001.pdf-9-F7; RA-016-D6RA03780A-s001.pdf-9-F7
Genes (33): ADRA1B, ADRA1D, ADRA2C, ADRB2, CALM2, CCNA2, CDK2, CHEK1, CHRM1, CHRM2, CHRM3, CHRM4, CHRM5, DPP4, ESR2, GABRA1, GSK3B, HSP90AA1, HTR2A, MAPK14, NCOA2, NOS2, OPRD1, PDE3A, PRSS1, PTGS1, PTGS2, RXRA, RXRB, SERPIND1, SLC6A3, SLC6A4, TOP2B

Column: RA-OLF-D6RA03780A-s001.pdf-10-ESR1; RA-016-D6RA03780A-s001.pdf-10-ESR1
Genes (24): ACHE, ADRA1B, ADRA1D, ADRB2, AR, CALM2, CHRM1, CHRM4, ESR1, GABRA1, HSP90AA1, HTR3A, KDR, MET, NCOA1, NCOA2, NOS2, PPARG, PRSS1, PTGS1, PTGS2, RXRA, SCN5A, TOP2B

Column: RA-OLF-D6RA03780A-s001.pdf-11-PTGS2; RA-016-D6RA03780A-s001.pdf-11-PTGS2
Genes (32): ACHE, ADRA1D, ADRB2, AR, ATP5F1B, CALM2, CCNA2, CDK2, CHEK1, DPP4, ESR1, ESR2, GSK3B, HSP90AA1, IL4, JUN, LACTBL1, MAOB, MAPK14, MT-ND6, NOS2, PDE3A, PKIA, PPARG, PRSS1, PTGS1, PTGS2, RXRA, SERPIND1, SIRT1, SLC6A3, SLC6A4

Column: RA-OLF-D6RA03780A-s001.pdf-12-NCOA2; RA-016-D6RA03780A-s001.pdf-12-NCOA2
Genes (42): ACHE, ADRA1B, ADRB2, AHSA1, AKT1, AR, BAX, BCL2, CALM2, CASP3, CD40LG, CDK1, CHRM1, CHRM2, CYP1A1, CYP1A2, CYP3A4, DPP4, F7, GABRA1, HMOX1, HSP90AA1, ICAM1, IKBKB, JUN, MAPK8, MMP1, NCOA2, NOS2, PGR, PPARG, PRSS1, PTGS1, PTGS2, RELA, SELE, SERPIND1, SLC6A2, STAT1, TOP2B, VCAM1, XDH

Column: RA-OLF-D6RA03780A-s001.pdf-13-NR1I2; RA-016-D6RA03780A-s001.pdf-13-NR1I2
Genes (41): ADA, ADORA1, AHR, AKR1C3, ALOX5, CDK2, CHRM1, CHRM3, CHRM4, CRYZ, CYP1B1, DGUOK, DIO1, DRD1, GSK3B, GSTM1, GSTM2, GSTP1, HAS2, HSD17B1, HSP90AA1, INSR, ITFG2, KCNH2, NCOA2, NQO1, NR1I3, PDE3A, PGR, PRSS1, PSMD3, PTGS1, PTGS2, RXRA, SCN5A, SERPIND1, SLC2A4, SLPI, TOP2B, VKORC1, XDH

Column: RA-OLF-D6RA03780A-s001.pdf-15-TRIM24; RA-016-D6RA03780A-s001.pdf-15-TRIM24
Genes (37): AKR1C3, AR, B4GALT1, BAX, CALB1, CYP24A1, CYP27A1, CYP27B1, CYP2R1, CYP3A4, DHFR, ESR1, FGF23, GC, GFI1, GPBAR1, IRX5, KANK2, KL, LANCL2, MED1, NFKB1, NR1H4, NR3C1, PDE3B, PDE4A, PGR, PML, RXRA, S100G, SNAI1, SNAI2, SNW1, TCF3, TRIM24, VDR, WNT4

Column: RA-OLF-D6RA03780A-s001.pdf-16-HSP90AA1; RA-016-D6RA03780A-s001.pdf-16-HSP90AA1
Genes (43): ACHE, ADRB2, AKR1B1, AKT1, AR, ASNS, AURKA, BCL2, BCL2L1, CCND1, CDKN1A, CHRNA3, DHFR2, DNMT1, DPP4, DTYMK, EGFR, EIF6, F7, FOLR1, FOLR2, FOS, GABRA1, HCN4, HSP90AA1, KCNH2, MAOB, MMP3, NCOA2, PDE11A, PPARG, PRSS1, PTGS1, PTGS2, RAPGEF2, RELA, RXRA, SCN5A, SERPIND1, SHMT1, STUB1, TOP2B, VEGFA

Column: RA-OLF-D6RA03780A-s001.pdf-17-HMOX1; RA-016-D6RA03780A-s001.pdf-17-HMOX1
Genes (7): CAV1, CYP1A1, CYP1A2, CYP3A4, F3, GJA1, MYC

Column: RA-OLF-D6RA03780A-s001.pdf-19-HSF1; RA-016-D6RA03780A-s001.pdf-19-HSF1
Genes (43): ACP3, ADRA2A, ADRA2B, ADRA2C, AR, CALY, CHUK, CRP, CTSD, CXCL10, DIO1, DRD1, DRD2, DRD3, DRD4, DRD5, E2F1, E2F2, ERBB3, F7, GSTM1, GSTM2, HK2, HTR1A, HTR1B, HTR1D, HTR2A, HTR2B, HTR2C, IGF2, IGFBP3, IRF1, NKX3-1, NOS2, NPEPPS, PCOLCE, PON1, PTGS2, RASA1, RASSF1, RUNX2, SPP1, TOP2B

Column: RA-OLF-D6RA03780A-s001.pdf-20-ESR2; RA-016-D6RA03780A-s001.pdf-20-ESR2
Genes (37): AKR1B1, ALOX5, APOA2, CALM2, CHEK1, DGKA, DPP4, ESR1, ESR2, FPGS, GGH, HSP90AA1, IL13, IL1B, JUN, KDR, MPL, NCOA2, NOS2, NR1I2, PPARD, PPARG, PPP2CA, PPP2CB, PRKCA, PRSS1, PTGS1, PTGS2, SCN5A, SEC14L2, SEC14L3, SERPINB7, SERPIND1, SERPINE1, SHMT1, TOP2B, TYMS

Column: RA-OLF-D6RA03780A-s001.pdf-21-PRKCB; RA-016-D6RA03780A-s001.pdf-21-PRKCB
Genes (34): AKR1B1, ALOX5, BAX, CALM2, CASP3, CCNB1, CD40LG, CDK1, CDKN1A, CHRM1, CHRM2, CHRM3, CHRM4, EIF6, ESR1, FASN, HSP90AA1, IL1B, KLF7, LACTBL1, MYC, NCOA2, PCNA, PGR, PKIA, PPARG, PRKCA, PRKCD, PRKCE, PTGS1, PTGS2, SEC14L4, TOP2B, TP53

Column: RA-OLF-D6RA03780A-s001.pdf-23-FGF23; RA-016-D6RA03780A-s001.pdf-23-FGF23
Genes (40): AKR1C1, AKR1C2, AKR1C3, ALOX5, CHUK, CNR1, CNR2, CYP27A1, CYP27B1, CYP2R1, DDC, DGKA, GC, GFI1, IKBKB, KANK2, KL, LANCL2, MED1, MPO, NFKB1, NR1H4, NR1I2, PLA2G2E, PPARG, PPP2CA, PPP2CB, PRKCA, PRKCB, PTGS1, PTGS2, S100G, SEC14L2, SEC14L3, SEC14L4, SEC14L6, SNAI1, SOAT1, TRIM24, TYR

Column: RA-OLF-D6RA03780A-s001.pdf-24-NR1I2; RA-016-D6RA03780A-s001.pdf-24-NR1I2
Genes (26): ADH1C, ALOX5, CA2, CHRM1, CHRM2, CHRM3, CHRM4, CNR1, CNR2, DGKA, GABRA1, GRIA2, MTTP, NCOA2, NR3C2, PGR, PPP2CA, PPP2CB, PRKCB, PRSS1, PTGS1, PTGS2, SEC14L4, SLC6A2, SOAT1, SOAT2

Column: RA-OLF-D6RA03780A-s001.pdf-25-PGR; RA-016-D6RA03780A-s001.pdf-25-PGR
Genes (19): ADRA1B, ADRB2, CA2, CALM2, CHRM1, CHRM2, CHRM3, F7, GABRA1, GRIA2, HSP90AA1, NCOA2, NR3C2, PDE3A, PGR, PTGS1, PTGS2, SLC6A3, SLC6A4

Column: RA-OLF-D6RA03780A-s001.pdf-26-GRIA2; RA-016-D6RA03780A-s001.pdf-26-GRIA2
Genes (39): ADH1B, ADH1C, ADRA1B, ADRA1D, ADRB2, BAX, BCL2, CASP3, CASP8, CASP9, CHRM1, CHRM2, CHRM3, CHRM4, CHRNA2, CYP24A1, DRD1, ESR1, GABRA1, HSP90AA1, HTR2A, JUN, KCNH2, LYZ, MAP2, NCOA2, OPRM1, PDE3A, PGR, PON1, PRKCA, PTGS1, PTGS2, RXRA, SCN5A, SLC6A2, SLC6A4, SNW1, TGFB1

Column: RA-OLF-D6RA03780A-s001.pdf-27-CYP3A4; RA-016-D6RA03780A-s001.pdf-27-CYP3A4
Genes (43): AKR1C3, ALOX5, AR, B4GALT1, CALB1, CNR1, CNR2, CYP27A1, CYP27B1, CYP2R1, DGKA, FGF23, GC, GFI1, GPBAR1, IRX5, KANK2, KL, LANCL2, MED1, MTTP, NFKB1, NR1H4, NR1I2, NR3C1, PML, PPP2CA, PPP2CB, PRKCA, PRKCB, RXRA, S100G, SEC14L2, SEC14L3, SEC14L4, SNAI1, SNAI2, SOAT1, SOAT2, TCF3, TRIM24, VDR, WNT4

Column: RA-OLF-D6RA03780A-s001.pdf-28-ADORA2A; RA-016-D6RA03780A-s001.pdf-28-ADORA2A
Genes (43): ABCA1, ABCB1, ABCC9, ABCG1, ABL1, ABL2, ACSS1, ACSS2, ADCY1, ADK, ADORA2B, ADORA3, AFG3L2, AKT1, AMD1, AMN, APAF1, ASS1, COMT, CREB1, DCK, FBP1, GNMT, GRK3, HAP1, ITFG2, LOC102724560, MAT2A, MMAB, MMACHC, MMUT, NT5C2, PDE4B, PDE4D, POLA1, POLE, POLE2, POLE3, PRKAB1, RIPK1, RRM1, RRM2, XDH

Column: RA-OLF-D6RA03780A-s001.pdf-29-NAE1; RA-016-D6RA03780A-s001.pdf-29-NAE1
Genes (43): ABCB11, ABCC2, ABCC8, ACSL1, ACVR1, ACVR1B, ACVRL1, ADA, ADORA1, ALK, AMHR2, ARAF, ASNS, CBS, CDK15, CUBN, CX3CR1, DGUOK, GET3, GRK2, HINT1, HSP90AA1, KCNH2, MAT1A, MMAA, MTHFR, MTR, MTRR, NCOA2, PGR, PIM1, PNP, POLE4, PRKAA1, PRKAB2, PTGS1, PTGS2, PYGL, RRM2B, SLC25A4, TACR2, TCN1, TNK2

Column: RA-OLF-D6RA03780A-s001.pdf-31-CYP27B1; RA-016-D6RA03780A-s001.pdf-31-CYP27B1
Genes (43): ADH1C, ADRA1B, ADRA1D, ADRA2A, ADRB1, ADRB2, AKR1B1, AKR1C3, CAT, CHRM1, CHRM2, CHRM3, CTRB1, CYP27A1, CYP2R1, GABRA1, GAMT, GC, GFI1, HTR2A, KANK2, KCNC1, KCND1, KL, LANCL2, LTA4H, MAOA, MAOB, MED1, NCOA1, NCOA2, NFKB1, NR3C2, PGR, PLAU, PTGS1, PTGS2, RXRA, SCN5A, SLC6A2, SLC6A3, SNAI1, TRIM24

Column: RA-OLF-D6RA03780A-s001.pdf-32-ALDH1A3; RA-016-D6RA03780A-s001.pdf-32-ALDH1A3
Genes (28): ALDH1A1, ALDH1A2, ALDH2, ARX, CNTNAP4, CYGB, DHRS3, EDN1, FAS, GPX7, GUCY1B1, IGF1, IL1B, KCNA3, KCNB1, KCNC3, NFIB, NKX2-1, NPPA, NRXN1, OXTR, RAPGEF2, RDH11, RDH12, RLBP1, RNASE2, SCN10A, SOX15

Column: RA-OLF-D6RA03780A-s001.pdf-33-ADH1B; RA-016-D6RA03780A-s001.pdf-33-ADH1B
Genes (23): ADH1A, ANK3, CYP2E1, DLG4, FADD, FBP1, GATM, KCNA2, KCNA4, KCNA5, KCNA7, KCNB2, KCNK4, LEP, NRXN3, OPRK1, OXT, RBP3, RDH14, RDH5, RYR3, SHANK2, SORCS3

Column: RA-OLF-D6RA03780A-s001.pdf-34-ADH4; RA-016-D6RA03780A-s001.pdf-34-ADH4
Genes (43): ACY1, ADA, ADH7, ADORA1, ALDH3B1, ALDH3B2, APOA2, APOE, AQP8, ASPA, CACNA1D, COLQ, CYP17A1, DGUOK, FADD, FGF10, GABRA2, GABRP, GABRQ, GJA5, HPX, ITFG2, IYD, KCNA10, KCNA6, KCNC2, KCNIP2, LILRB1, LRAT, MAP2K5, MC4R, OPRK1, PDE4B, PPARD, RBP1, RNASE1, SCGB1A1, SIX3, SLC6A2, TNF, TPO, XDH, YBX3

Column: RA-OLF-D6RA03780A-s001.pdf-35-GABRB2; RA-016-D6RA03780A-s001.pdf-35-GABRB2
Genes (6): GABRA5, GABRG2, OPRM1, RXRA, SCN3A, SEMA4D

Column: RA-OLF-D6RA03780A-s001.pdf-37-SLC44A4; RA-016-D6RA03780A-s001.pdf-37-SLC44A4
Genes (36): ACHE, ADIRF, ADRA1A, AHCY, ALOX5, ANGPT1, APOA1, AURKA, BDKRB2, CDH8, CHDH, DMGDH, DNM3, FNTA, GABRA1, GABRA3, GABRA6, GABRB1, GABRG1, GABRG3, HCN2, HMGA2, HPN, HRC, IDO1, IKBKB, IL10, LGALS3, NRG1, PDE3B, PLN, SCN4A, SHH, SOX9, TGFB2, TLR3

Column: RA-OLF-D6RA03780A-s001.pdf-38-NKX3-1; RA-016-D6RA03780A-s001.pdf-38-NKX3-1
Genes (43): ACE, ACHE, ACTN2, ADRA1A, ADRA1B, ADRA2A, ADRA2C, AGTR1, ALDH7A1, ARHGEF2, ASCL1, CAMK2G, CHRM2, CHRM3, CHRM5, CHRNA2, CHRNA7, CNR1, CTNNB1, DNMT3A, DRD1, DRD2, EPO, FCER2, HTR1B, HTR2A, HTR6, INS, KCNH2, KLF4, KMT2A, MAOA, NCOA1, RAPGEF2, RIPK1, SCT, SLC18A1, SLC18A2, SLC22A1, SLC6A2, SLC6A4, WNT2, YWHAE

Column: RA-OLF-D6RA03780A-s001.pdf-39-CHRM1; RA-016-D6RA03780A-s001.pdf-39-CHRM1
Genes (43): ADH1C, ADRA1D, ADRA2B, AKR1C2, AKR1D1, APLP1, AR, BCHE, CALCA, CD34, CEND1, CES1, CHRM4, COLQ, COX4I1, COX5A, COX5B, COX6A2, COX6B1, COX6C, COX7A1, COX7B, COX7C, DRD5, ESRRG, FECH, HRH1, HRH2, HRH4, HTR1A, HTR2B, HTR2C, MT-CO1, MT-CO2, MT-CO3, NPPA, NPR1, NPR2, NPR3, NR1H4, PHKG2, SRD5A2, TYR

Column: RA-OLF-D6RA03780A-s001.pdf-40-PLA2G1B; RA-016-D6RA03780A-s001.pdf-40-PLA2G1B
Genes (42): ADORA1, ALOX5, AR, ARID1A, CAMK2A, CAMK2D, CDC42, CLEC4M, COX8A, CRP, CTNNB1, EDA, ESR1, ESR2, FABP6, GABRA2, GABRP, GABRQ, GNAS, HDAC1, HDAC2, HMGCR, IL10, INS, ITGAL, ITGB2, LTK, MARCHF8, NFX1, NR1I2, PDE4B, PF4, PGR, SIRT1, SIX1, SIX4, SPI1, TIGAR, TNF, TP53, UBE2B, WNT10B

Column: RA-OLF-D6RA03780A-s001.pdf-41-GABRA4; RA-016-D6RA03780A-s001.pdf-41-GABRA4
Genes (12): ALOX5, BCHE, CRP, DRD4, FASLG, GABRB3, IL1B, LTA, MIF, SCN3A, SEMA4D, SLC44A4

Column: RA-OLF-D6RA03780A-s001.pdf-42-BDKRB2; RA-016-D6RA03780A-s001.pdf-42-BDKRB2
Genes (9): ACHE, APOA1, CDH8, GABRA3, GABRA6, GABRB1, HPN, IDO1, SOX9

Column: RA-OLF-D6RA03780A-s001.pdf-43-NCOA1; RA-016-D6RA03780A-s001.pdf-43-NCOA1
Genes (43): ACHE, APOA2, ARHGEF2, BCHE, CAMK2G, CHKA, CHRFAM7A, CHRNA10, CHRNA2, CHRNA3, CHRNA4, CHRNA5, CHRNA6, CHRNA7, CHRNB2, CHRNB3, CHRNB4, CHRND, CHRNG, CTNNB1, DBH, DRD2, ENPP6, FADD, FAS, FGF10, GABRA1, GABRG1, GABRG3, HPX, IL4, IL6, KMT2A, LILRB1, MAP2K5, NOD2, PDE4D, SCN4A, SIX3, SLC6A2, TIRAP, WNT2B, YBX3

Column: RA-OLF-D6RA03780A-s001.pdf-45-Target; RA-016-D6RA03780A-s001.pdf-45-Target
Genes (42): ADRA2C, AHR, AKR1C3, BAX, BCL2, CASP8, CAV1, CLDN4, CXCL10, CXCL2, DRD5, E2F1, ELK1, ERBB2, F12, GFI1, GSTM1, HAS2, HIF1A, HTR2B, ICAM1, IGF2, IL1A, IL2, JUN, MAPK1, MMP3, NCOA2, NOS2, NOS3, PCOLCE, PDE3A, PTGER2, PTGER3, PTGS1, RELA, S100G, SERPIND1, SLC6A4, TCF3, THBD, WNT4

Column: RA-OLF-D6RA03780A-s001.pdf-45-Target_1; RA-016-D6RA03780A-s001.pdf-45-Target_1
Genes (42): ACACA, ADRA1D, ADRA2B, ANXA1, AR, B4GALT1, BCL2L1, CASP9, CHUK, CXCL8, DCAF5, DPP4, DRD2, E2F2, EGFR, ESR1, GSTM2, GSTP1, HSPB1, HTR1B, IL10, IL1B, IL6, IRF1, KCNH2, KL, MPO, MYC, NFKBIA, NPEPPS, NR1H4, NR1I2, OPRM1, PML, PPARA, PSMD3, RXRA, SERPINE1, SLC6A2, SNAI1, STAT1, TOP1

Column: RA-OLF-D6RA03780A-s001.pdf-45-Target_2; RA-016-D6RA03780A-s001.pdf-45-Target_2
Genes (42): ACHE, ACP3, AHSA1, AKR1B1, AKT1, CALM2, CCL2, CHRM2, CHRM3, COL1A1, CYP1B1, CYP27A1, CYP27B1, DRD3, EGF, ERBB3, F3, FOS, HK2, HMOX1, HTR1A, HTR2A, IRX5, LANCL2, MAP2, NFE2L2, NR1I3, PGR, PLAU, POR, PPARD, PPARG, PRKCB, PTGER1, RUNX1T1, SCN5A, SLC2A4, SOD1, SPP1, TGFB1, TOP2A, VDR

Column: RA-OLF-D6RA03780A-s001.pdf-45-Target_3; RA-016-D6RA03780A-s001.pdf-45-Target_3
Genes (42): ADRA1B, ADRA2A, BIRC5, CASP3, CCNB1, CDK1, CDKN1A, CHEK2, CHRM1, COL3A1, CTSD, CYP2R1, CYP3A4, DRD1, F7, GABRA1, GJA1, GPBAR1, HSF1, HTR1D, IFNG, IKBKB, MMP2, NCF1, NFKB1, NKX3-1, NQO1, NR3C2, ODC1, PON1, PRKCA, PRSS1, PTGER4, PTGS2, RB1, RUNX2, SELE, SNAI2, SNW1, SULT1E1, TRIM24, VEGFA

Column: RA-OLF-D6RA03780A-s001.pdf-45-Target_4; RA-016-D6RA03780A-s001.pdf-45-Target_4
Genes (42): ABCG2, ADRB2, ALOX5, CALB1, CALY, CCND1, CD40LG, CHRM4, CHRNA2, CRP, CXCL11, CYP1A1, CYP1A2, CYP24A1, DIO1, DRD4, DUOX2, EIF6, FGF23, GC, HSP90AA1, HSPA5, HTR2C, IGFBP3, INSR, KANK2, MAOB, MAPK8, MED1, MGAM, MMP1, MMP9, NR3C1, PARP1, PLAT, RASA1, RASSF1, SRD5A1, TOP2B, TP53, VCAM1, XDH

Column: RA-OLF-D6RA03780A-s001.pdf-46-SLPI; RA-016-D6RA03780A-s001.pdf-46-SLPI
Genes (43): ABCB11, ACVR1B, ADK, AMN, ARX, ASS1, CAT, CDK2, CNR2, DTYMK, FASN, FOLR1, HCN4, HYAL2, IL13, KCNA3, LTA4H, LYZ, MAT1A, MAT2A, MGMT, MMACHC, MT-ND6, MTRR, NCOA1, NT5C2, OPRD1, OXTR, P2RX2, PARP10, PDE4A, PKIA, POLA1, POLE2, POLE3, PPP2CB, RDH13, RRM2B, SEC14L6, SIRT2, SOAT2, TACR2, TBPL1

Column: RA-OLF-D6RA03780A-s001.pdf-46-HSD17B1; RA-016-D6RA03780A-s001.pdf-46-HSD17B1
Genes (43): ABCA1, ABL2, ADA, ALDH1A3, AMD1, APOA2, ASNS, CA2, CHEK1, CHRNB4, COMT, DCK, DDC, DHFR, DHFR2, DNMT1, FBLN1, GAS6, GET3, GRK2, HAP1, HCN2, HOXA5, KCNC1, KCNC3, LACTBL1, MAOA, MAPK14, MMAA, NKX2-1, NRXN1, OLR1, PDE4B, PPP2CA, PRKAB2, PRKCE, PYGL, RIPK1, SLC22A6, SLC6A3, TCN1, TRDMT1, TYR

Column: RA-OLF-D6RA03780A-s001.pdf-46-CRYZ; RA-016-D6RA03780A-s001.pdf-46-CRYZ
Genes (43): ACVR1, ACVRL1, ADORA2A, ADORA2B, ADORA3, ADRB1, ALDH1A1, ALK, APAF1, AURKA, CACNA1C, CMPK2, CNR1, CTRB1, CUBN, GGH, GNMT, GRIA2, GSK3B, HINT1, HSP90AB1, IL4, ITFG2, KCNB1, KCND2, LOC102724560, NAE1, NPPA, NT5M, P2RX3, PCNA, PDE10A, PDE11A, PDE3B, PDE4D, PLA2G2E, PRKAA1, RRM1, RXRB, SEC14L2, SHMT1, SOX15, TYMS

Column: RA-OLF-D6RA03780A-s001.pdf-46-VKORC1; RA-016-D6RA03780A-s001.pdf-46-VKORC1
Genes (43): ABCB1, ABCC2, ABCC8, ABCC9, ABCG1, ACSL1, ACSS2, ADH1B, AKR1C1, ALDH1A2, ALDH2, ATIC, CBS, CCNA2, CHRNA3, CHRNB2, CREB1, DGKA, DGUOK, DMTN, DPYS, FBP1, FOLR2, HTR3A, KCND1, KCND3, KDR, MPL, MTHFR, PDE1B, PDE2A, PDE5A, PIM1, PRKAB1, PRKCD, RNASE2, RRM2, SCN10A, SERPINB7, SIRT1, SLC25A4, SOAT1, TNK2

Column: RA-OLF-D6RA03780A-s001.pdf-46-ESR2; RA-016-D6RA03780A-s001.pdf-46-ESR2
Genes (43): ABL1, ACSS1, ADCY1, ADH1C, ADORA1, AFG3L2, AK9, AKR1C2, AMHR2, ARAF, ATP5F1B, CDK15, CHRM5, CX3CR1, DNMT3A, DNMT3B, DPYD, DUT, FAS, FPGS, GAMT, GPX7, GRK3, GUCY1B1, KCNMA1, KCNQ1, KLF7, MET, MMAB, MMUT, MTR, MTTP, NFIB, PDE9A, PNP, POLE, POLE4, PYGM, RAB8B, RAPGEF2, SEC14L3, SEC14L4, STUB1

Column: RA-OLF-D6RA03780A-s001.pdf-47-RDH11; RA-016-D6RA03780A-s001.pdf-47-RDH11
Genes (43): ACE, ALDH7A1, AQP8, ARHGEF2, BCHE, CAMK2D, CD34, CES1, CHDH, CHKA, COX5B, COX6C, COX7C, CRLF1, EIF2AK1, GABRA2, GABRG1, GATM, GNAS, HMGA2, HMGCR, HPN, HPX, HRH2, IGF1, ITGAL, IYD, KCNA10, KCNA5, KCNE5, NRXN2, NRXN3, PAXBP1, PLN, RAB3A, RDH8, SCGB1A1, SCN2A, SEMA4D, SHH, SORCS3, YBX3, YWHAE

Column: RA-OLF-D6RA03780A-s001.pdf-47-DHRS3; RA-016-D6RA03780A-s001.pdf-47-DHRS3
Genes (43): AKR1D1, ALDH1B1, APOA1, ASPA, CACNA1D, CALCA, COX5A, CTNNB1, CYP11A1, CYP17A1, CYP2E1, DAB2IP, DGKI, DNM3, EDN1, ESRRG, FADD, GABRB1, GABRB2, GABRD, HDAC1, HRC, HTR6, ITGB2, KCNA7, LTA, MIF, MT-CO3, NRG1, PHKG2, PRSS12, RBP3, ROCK1, SCN4A, SCT, SHANK3, SIX1, SIX3, TNF, TPO, WNT2, WNT2B, ZPR1

Column: RA-OLF-D6RA03780A-s001.pdf-47-RDH12; RA-016-D6RA03780A-s001.pdf-47-RDH12
Genes (43): ADH1A, ADIRF, ALDH3B1, APOE, BMP4, CAMK2A, CAMK2G, CD74, CEND1, CHRNA7, CNTNAP4, COX4I1, COX7A1, DARS1, DMGDH, FASLG, FCER2, FECH, FGFR2, GABRA3, GABRA5, GABRE, GABRP, IDO1, INS, KCNA1, KCNC2, KCNK4, LEP, LILRB1, LRRC4B, NPR1, OXT, PAX7, PLA2G1B, RBP1, RDH5, RNASE8, SCN1A, SIX4, SPI1, TGFB2, TIRAP

Column: RA-OLF-D6RA03780A-s001.pdf-47-RLBP1; RA-016-D6RA03780A-s001.pdf-47-RLBP1
Genes (43): ACY3, ADH4, AGRN, AGTR1, ALDH3B2, ANK3, ARID1A, ASCL1, BDKRB2, COX6B1, COX7B, ENPP6, FABP6, FNTA, GABRA4, GABRA6, GABRG2, GABRQ, GRIN2A, HRH1, IL1RN, KCNA2, KCNB2, KLF4, LGALS3, LRAT, MAP2K5, MC4R, MIP, MT-CO1, OPRK1, RETSAT, RNASE1, RNASE4, SLC18A2, SLC22A1, SLC44A4, SLC5A7, SNTG2, SOX9, SRD5A2, TIGAR, WNT10B

Column: RA-OLF-D6RA03780A-s001.pdf-47-CYGB; RA-016-D6RA03780A-s001.pdf-47-CYGB
Genes (43): ACTN2, ACY1, ADH7, ADRA1A, AHCY, ANGPT1, APLP1, CDC42, CDH8, COLQ, COX6A2, COX8A, DHRS4, DLG4, EPO, FGF10, GABRB3, GABRG3, GJA5, GRIN1, HRH4, KCNA4, KCNA6, KCNIP2, KMT2A, MAGI2, MT-CO2, NCKAP1L, NFX1, NLGN1, NOD2, NPR2, NPR3, PF4, RDH14, ROCK2, RYR3, SCN3A, SLC17A7, SLC18A1, SPARC, STX1A, TLR3
